Paper: PMC12727392
Gene lists read by software from the paper's tables and supplementary files (Rummagene). Names were converted to human gene symbols, whatever the organism studied; row order is not kept.

Column: medi-104-e46424-s001.xlsx-SE_related_genes-Unnamed_1
Genes (9): CYB5R3 EPAS1 HBB HIF1AN JAK2 PKLR SH2B3 SLC4A1 TF

Column: medi-104-e46424-s001.xlsx-SE_related_genes-Unnamed_30
Genes (9): CYB5R3 EPAS1 HBB HCN3 HIF1AN JAK2 SH2B3 SLC4A1 TF

Column: medi-104-e46424-s001.xlsx-SE_related_genes-Unnamed_64
Genes (5): EPAS1 HIF1AN JAK2 SH2B3 TF
